Gene lists read by software from the paper's tables and supplementary files (Rummagene). Names were converted to human gene symbols, whatever the organism studied; row order is not kept.

Genes (13): TRIM58, ZNF577, TFAP2B, DDX25, PEAR1, PITX1, DPP6, MEIS2, C12orf42, PTPRN2, GAD1, ZSCAN1, FEZF2
Column: CAM4-8-4189-s003.docx-0-Gene_name
Caption: Tokushima University Hospital (Tokushima, Japan) between April 1999 and March 2015 were reevaluated (Table **S1**)  Click here for additional data file

Paper: PMC6675743
